Paper: PMC13685988
Source: Rummagene, which extracts columns of genes from supplementary tables. Genes are given as human symbols even where the study used another organism, and not in the table's order.

Column: v1.xml-Table_1-Gene
Genes (5): ACTB, HES1, HEY1, NOTCH3, RBPJ

Column: mmc2.xlsx-TableS2-TableS2_Genes_and_coefficients_of_the_final_Lasso_CoxBoost_prognostic_model
Genes (13): AHCYL1, ATP6V0A1, CALM1, CLSTN2, GLG1, IRX3, MAP1B, RBM6, SLC2A14, STXBP5, VAPB, ZHX3, ZNF302
